Gene lists read by software from the paper's tables and supplementary files (Rummagene). Names were converted to human gene symbols, whatever the organism studied; row order is not kept.

Genes (13): CCNB2 MYH3 HES1 MCM4 MEF2C ID1 TNNT1 CDK1 MYF5 MYH2 CCNA2 MYOG TPM1
Column: supp_gkw430_nar-02567-met-g-2015-File013.xlsx-HSMM-Gene_Name
Caption: SUPPLEMENTARY DATA

Genes (123): LIMD1 IFI35 HOPX BTG2 NFE2L2 NR4A1 ARID1A IRF1 RBL1 SERTAD1 SKIL MBNL1 HDAC1 IRF4 RFX5 MDFIC CEBPZ SOX4 FUS ISG20 MXI1 PML NFIX DR1 E2F5 SMYD2 AFF1 IRF9 SP1 TCF12 LITAF ARID5A SPI1 LMO4 PUM2 TOX4 BHLHE40 SOCS6 MAFK NFAT5 PHLPP1 XBP1 NAB2 NFKB1 RELA NFKB2 DAXX NMI STAT4 TRIM25 FOXN2 TFEC JARID2 STAT2 PLAGL2 TGIF1 PA2G4 KLF4 RB1 AHR DNMT3A CREB3 ELK3 BCL10 ETS2 STAT1 ABHD16A CITED2 MED21 LHX2 TIMELESS KLF10 BBX MAFF CBX4 PPM1B JUN FOS HHEX HMGN3 BATF2 TRIM21 MTF2 IRF7 STAT5A EGR2 TRIM34 ELF1 EGR1 SP100 BATF RELB CEBPB DNMT1 HCLS1 IRF6 ATF4 HAT1 ATF3 NFKBIZ LZTFL1 PNRC2 MYBBP1A KLF3 IFRD1 USP9X KAT2B HIF1A ETV6 IRF8 KLF6 SUZ12 SYK ID2 SAP30 IRF3 ZFP36L1 REL IRF2 IRF5 SQSTM1 TCF4 RUNX1
Column: supp_gkw430_nar-02567-met-g-2015-File013.xlsx-LPS-Gene_Name
Caption: SUPPLEMENTARY DATA

Paper: PMC4994863
